Paper: PMC8065834
Gene lists read by software from the paper's tables and supplementary files (Rummagene). Names were converted to human gene symbols, whatever the organism studied; row order is not kept.

Column: biology-10-00297.nxml--Unnamed_0
Caption: p < 0.0001, and the agreement between the assay modalities was rated as excellent (**Table 2**)  Analysis of the agreement between two PSA assay modalitiesModality AG1G2G3G4G5G6G7G8G9G10G11Sum
Genes (7): GPANK1, C6orf47, WHR1, BAG6, MSH5, PRB3, CLIC1
